Source: Rummagene, which extracts columns of genes from supplementary tables. Genes are given as human symbols even where the study used another organism, and not in the table's order.

Genes (5): ABCC9, APOE, GRN, MAPT, TMEM106B
Column: v1.xml-Table_2-Gene

Paper: PMC6609463
